Paper: PMC12611787 (part 2 of 14)
Source: Rummagene, which extracts columns of genes from supplementary tables. Genes are given as human symbols even where the study used another organism, and not in the table's order.

Column: 41587_2024_2512_MOESM4_ESM.xlsx-A3_metabol_catabol-external_gene_name
Genes (2479): A1CF, A3GALT2, A4GNT, AAAS, AACS, AADAC, AADACL3, AADACL4, AASDH, AASDHPPT, ABCB10, ABCD1, ABCD2, ABCD3, ABCD4, ABCE1, ABCF1, ABCF2, ABCF3, ABCG8, ABHD1, ABHD10, ABHD11, ABHD12B, ABHD13, ABHD14B, ABHD2, ABHD3, ABHD4, ABHD5, ABHD6, ABHD8, ABI2, ABTB1, ABTB2, ABTB3, ACAD10, ACAD11, ACAD9, ACADL, ACADVL, ACBD3, ACBD4, ACBD6, ACBD7, ACMSD, ACO1, ACOD1, ACOT1, ACOT11, ACOT12, ACOT2, ACOT4, ACOT6, ACOT7, ACOT8, ACOT9, ACOX2, ACOX3, ACOXL, ACP5, ACP6, ACSBG2, ACSF2, ACSF3, ACSL5, ACSL6, ACSM1, ACSM2B, ACSM3, ACSM4, ACSM5, ACSS3, ACTG1, ACYP1, ADA2, ADAD1, ADAD2, ADAR, ADCY10, ADCY4, ADCY8, ADI1, ADO, ADPGK, ADPRM, ADSL, AFMID, AGA, AGAP3, AGK, AGL, AGMAT, AGPAT1, AGPAT2, AGPAT3, AGPAT4, AGPAT5, AHCY, AHCYL1, AHCYL2, AICDA, AIRE, AK3, AK4, AK5, AK6, AK7, AK9, AKR1C3, AKR1C4, AKR1E2, ALDH16A1, ALDH1L2, ALDOC, ALG1, ALG10, ALG10B, ALG11, ALG12, ALG13, ALG14, ALG2, ALG3, ALG5, ALG6, ALG8, ALG9, ALLC, ALOX12, ALOX12B, ALOX15B, ALOXE3, AMACR, AMBRA1, AMDHD1, AMDHD2, AMPD1, AMPD2, AMPD3, AMY1A, AMY1B, AMY1C, ANAPC1, ANAPC11, ANAPC13, ANAPC16, ANAPC2, ANAPC4, ANAPC5, ANAPC7, ANKFY1, ANKIB1, ANXA7, AOAH, AOC1, AOC2, APEH, APIP, APOBEC1, APOBEC2, APOBEC3H, AQP3, AQP6, AQP7, AREL1, ARID1A, ARIH1, ARIH2, ARK2C, ARMC5, ARRDC1, ARRDC4, ARSI, ARSJ, ARSK, AS3MT, ASB1, ASB10, ASB11, ASB12, ASB13, ASB14, ASB15, ASB16, ASB17, ASB18, ASB2, ASB3, ASB4, ASB5, ASB6, ASB7, ASB8, ASB9, ASCC3, ASH1L, ASIC2, ASIC3, ASNSD1, ASPDH, ASPG, ASPNAT, ATE1, ATF6, ATG10, ATG14, ATG16L2, ATG3, ATG4A, ATG4B, ATG4C, ATG4D, ATG7, ATP10A, ATP10B, ATP10D, ATP11A, ATP11B, ATP11C, ATP12A, ATP13A4, ATP2A2, ATP2B1, ATP2C2, ATP5F1E, ATP5MC1, ATP5MC2, ATP5MC3, ATP5ME, ATP5MF, ATP5MG, ATP5PB, ATP5PF, ATP5PO, ATP6V0D2, ATP6V1C2, ATP6V1E1, ATP6V1E2, ATP6V1F, ATP6V1G1, ATP6V1G2, ATP6V1G3, ATP6V1H, ATP8A2, ATP8B1, ATP8B2, ATP8B3, ATP8B4, ATP9A, ATP9B, ATXN3L, AUH, AUP1, AWAT1, AWAT2, AXIN2, AZIN2, B3GALNT2, B3GALT4, B3GALT5, B3GALT9, B3GAT2, B3GNT3, B3GNT4, B3GNT5, B3GNT6, B3GNT7, B3GNT8, B3GNT9, B4GALNT2, B4GALNT3, B4GALNT4, B4GALT6, B4GALT7, BABAM2, BACH1, BACH2, BAG2, BAG3, BAG4, BAG5, BAG6, BAP1, BARD1, BAZ1A, BAZ1B, BAZ2A, BCKDHA, BCKDHB, BCL11A, BCL2L11, BCL6, BCL6B, BCO1, BCO2, BCOR, BDH2, BECN2, BEST1, BEST3, BFAR, BID, BLZF1, BMAL1, BMF, BNIP3, BNIP3L, BOK, BPGM, BPNT1, BPTF, BRAP, BRCC3, BRWD1, BTBD1, BTBD10, BTBD16, BTBD18, BTBD19, BTBD2, BTBD3, BTBD6, BTBD7, BTBD8, BTBD9, BTRC, BUD23, C19orf12, C1GALT1, C9orf72, CACNA2D4, CACUL1, CACYBP, CAMKMT, CAND1, CAND2, CAPN10, CAPN3, CARNMT1, CARNS1, CASC3, CATSPER1, CATSPERB, CBFB, CBL, CBLB, CBLC, CBLL1, CBR4, CBX4, CBX8, CCIN, CCL28, CCNB1IP1, CCNC, CCNF, CCS, CCT2, CDADC1, CDC16, CDC20, CDC23, CDC26, CDC27, CDC34, CDC37, CDCA3, CDKN1A, CERK, CERKL, CERS1, CERS3, CERS4, CERS5, CES3, CES5A, CGRRF1, CH25H, CHAC1, CHAC2, CHD3, CHD4, CHD5, CHD6, CHDH, CHFR, CHI3L1, CHIA, CHID1, CHKA, CHKB, CHMP3, CHMP4A, CHPF, CHST14, CHST15, CIAO1, CISD2, CISH, CLCN4, CLEC16A, CLIC3, CLIC5, CLIC6, CLOCK, CLYBL, CMBL, CMPK2, CNDP1, CNDP2, CNGA1, CNGA2, CNGA3, CNGA4, CNGB1, CNGB3, CNOT4, CNP, COASY, COMMD3-BMI1, COP1, COPS2, COPS3, COPS4, COPS5, COPS6, COPS7A, COPS7B, COPS8, COPS9, COQ10A, COQ10B, COQ2, COQ3, COQ4, COQ5, COQ6, COQ7, COQ8A, COQ9, COX11, COX15, COX16, COX17, COX18, COX19, COX4I2, COX6A1, COX6B2, COX7A2, COX7A2L, COX7B2, COX8C, CPOX, CPSF1, CPT1C, CRPPA, CRYL1, CRYZL1, CSGALNACT1, CSGALNACT2, CSNK2B, CTBS, CTPS1, CTPS2, CUEDC2, CUL1, CUL2, CUL3, CUL4A, CUL4B, CUL5, CUL7, CUL9, CXXC1, CYB561A3, CYB5B, CYB5D1, CYB5D2, CYB5R2, CYB5R4, CYB5R5, CYBRD1, CYCS, CYLD, CYP11B2, CYP26B1, CYP2A6, CYP2C19, CYP2C8, CYP2C9, CYP2J2, CYP2U1, CYP3A7, CYP3A7-CYP3A51P, CYP4F22, CYP4F3, CYP4F8, CYP4V2, D2HGDH, DAD1, DAP, DAPL1, DAXX, DBT, DCAF1, DCAF10, DCAF11, DCAF12, DCAF13, DCAF15, DCAF4, DCAF5, DCAF6, DCAF7, DCAF8, DCST1, DCTD, DCTPP1, DCUN1D1, DCUN1D2, DCUN1D3, DCUN1D4, DCUN1D5, DDA1, DDB1, DDB2, DDHD1, DDHD2, DDIT3, DDOST, DDRGK1, DDT, DDX18, DDX23, DDX4, DDX41, DDX47, DDX50, DDX52, DDX54, DDX56, DECR2, DEF8, DEGS1, DEGS2, DEPP1, DERA, DERL1, DET1, DGAT1, DGAT2, DGAT2L6, DGKB, DGKH, DGKI, DGKK, DGKQ, DGKZ, DGLUCY, DGUOK, DHCR24, DHDDS, DHDH, DHFR2, DHRS4L2, DHTKD1, DIDO1, DIO2, DIS3L2, DLG3, DLST, DMAC2, DMAC2L, DMGDH, DNAJA1, DNAJB2, DNMT3L, DOLPP1, DPF1, DPF2, DPF3, DPM1, DPM2, DPM3, DPYS, DPYSL3, DPYSL4, DPYSL5, DSEL, DTX1, DTX2, DTX3, DTX3L, DTX4, DYNLL1, DYNLL2, DZIP3, E4F1, ECH1, ECHDC1, ECHDC2, ECHDC3, ECI1, ECI2, ECT2L, EDEM1, EDEM2, EEF1A2, EGR1, EGR2, EI24, EIF3F, EIF3H, EIF4E2, EIF4G2, ELOA, ELOB, ELOC, ELOVL1, ELOVL2, ELOVL3, ENC1, ENGASE, ENO4, ENOX1, ENPP2, ENPP7, ENTPD5, ENTPD8, EP400, EPAS1, EPG5, EPHX3, EPHX4, EPM2A, EPN2, ERCC2, ERCC3, ERCC4, ERCC8, ERLIN2, ESCO1, ESCO2, ETFA, ETFB, ETHE1, ETNK1, ETNK2, ETNPPL, EVA1A, EXOC1, EXOC4, EXT1, EXT2, EXTL1, EYA1, EZH1, FA2H, FABP3, FADS3, FAF1, FAF2, FAHD1, FAHD2A, FAM110A, FANCF, FANCL, FAR1, FAR2, FBH1, FBP2, FBXL12, FBXL13, FBXL14, FBXL15, FBXL16, FBXL17, FBXL18, FBXL19, FBXL2, FBXL20, FBXL22, FBXL3, FBXL4, FBXL5, FBXL6, FBXL7, FBXL8, FBXO10, FBXO11, FBXO15, FBXO16, FBXO17, FBXO2, FBXO21, FBXO22, FBXO24, FBXO25, FBXO27, FBXO28, FBXO3, FBXO30, FBXO31, FBXO32, FBXO33, FBXO34, FBXO36, FBXO38, FBXO39, FBXO4, FBXO40, FBXO41, FBXO42, FBXO43, FBXO44, FBXO45, FBXO46, FBXO47, FBXO48, FBXO5, FBXO6, FBXO7, FBXO8, FBXO9, FBXW10, FBXW11, FBXW12, FBXW2, FBXW4, FBXW5, FBXW7, FBXW8, FBXW9, FCSK, FDX2, FEM1A, FEM1B, FEM1C, FEZ2, FGD1, FGD2, FGD3, FGD4, FGD5, FGD6, FH, FIG4, FIS1, FLAD1, FLCN, FN3K, FN3KRP, FOXK1, FOXK2, FOXO1, FOXO3, FOXO3B, FOXRED1, FOXRED2, FPGT, FSCB, FTMT, FUCA1, FUCA2, FUNDC1, FUNDC2, FUT1, FUT2, FUT3, FUT5, FUT6, FUT7, FUT8, FUT9, FXN, FYCO1, FZR1, G2E3, GABARAPL1, GABARAPL2, GAL3ST1, GAL3ST4, GALC, GALK2, GALM, GALNT10, GALNT12, GALNT13, GALNT14, GALNT15, GALNT16, GALNT2, GALNT3, GALNT4, GALNT6, GALNT7, GALNT9, GALNTL6, GALT, GAN, GATA4, GATB, GATC, GBA2, GBA3, GBE1, GBGT1, GCNT1, GCNT2, GCNT3, GCNT4, GCNT7, GDA, GDE1, GDPD1, GDPD3, GDPD4, GFOD1, GFOD2, GFPT1, GFPT2, GGCT, GGT6, GID4, GK, GK2, GK5, GLB1L, GLB1L2, GLB1L3, GLMN, GLOD4, GLOD5, GLRX5, GLT1D1, GLUD2, GLYCTK, GMCL1, GMPPA, GMPR2, GNB2, GNE, GNL3, GNL3L, GNPAT, GNPDA2, GNPNAT1, GOT1L1, GPAM, GPAT2, GPAT3, GPAT4, GPD1L, GPLD1, GPS1, GPSM1, GRHPR, GRWD1, GRXCR1, GRXCR2, GTF2E1, GUCY2D, GUCY2F, GXYLT2, GYS1, GYS2, GZF1, HAAO, HACD1, HACD2, HACD3, HACD4, HACE1, HACL1, HACL2, HADHB, HAGHL, HAP1, HARS2, HAX1, HCCS, HCN1, HDDC3, HECTD1, HECTD2, HECTD3, HECW1, HECW2, HEMK1, HERC1, HERC2, HERC4, HERC6, HEXD, HGD, HIC1, HIC2, HK3, HKDC1, HLTF, HMBS, HMG20A, HMG20B, HMGB4, HMGCLL1, HOGA1, HPDL, HPSE2, HS3ST2, HS3ST3B1, HS3ST4, HS3ST5, HS3ST6, HS6ST3, HSD17B12, HSD17B13, HSD3B7, HSDL1, HSDL2, HSPB8, HSPBP1, HUWE1, HVCN1, HYAL3, HYI, HYKK, IAH1, IBTK, IDI2, IDNK, IDO2, IDS, IFI16, IFIH1, IFT20, IFT88, IL33, ILRUN, ING1, ING2, ING3, ING4, ING5, INMT, INPP1, INPP4A, INPP4B, INPP5A, INPP5D, INPP5E, INPP5F, INPP5J, INPP5K, INPPL1, INSIG1, INSIG2, IP6K1, IP6K2, IP6K3, IPMK, IPPK, IRF2BPL, IRF8, IRF9, IRGM, ISCA2, ITCH, ITPK1, ITPKB, ITPKC, ITPR2, IVNS1ABP, JADE1, JADE2, JADE3, JMJD7-PLA2G4B, JOSD2, KAT6A, KAT8, KATNB1, KBTBD11, KBTBD12, KBTBD13, KBTBD2, KBTBD3, KBTBD4, KBTBD6, KBTBD7, KBTBD8, KCMF1, KCNAB1, KCNAB2, KCNAB3, KCNE4, KCNE5, KCNF1, KCNG1, KCNG2, KCNG3, KCNH3, KCNH4, KCNH8, KCNJ13, KCNJ14, KCNJ15, KCNJ16, KCNJ2, KCNJ9, KCNK12, KCNK13, KCNK15, KCNK16, KCNK4, KCNK7, KCNRG, KCNS2, KCNS3, KCNT1, KCNT2, KCNV1, KCTD1, KCTD10, KCTD11, KCTD13, KCTD14, KCTD15, KCTD17, KCTD18, KCTD19, KCTD2, KCTD20, KCTD21, KCTD3, KCTD4, KCTD5, KCTD6, KCTD7, KCTD9, KDM1B, KDM2B, KDM4A, KDM5B, KDSR, KHK, KIF14, KIF25, KLF15, KLHDC2, KLHDC3, KLHL1, KLHL10, KLHL11, KLHL12, KLHL13, KLHL14, KLHL15, KLHL17, KLHL18, KLHL2, KLHL20, KLHL21, KLHL22, KLHL23, KLHL24, KLHL25, KLHL26, KLHL27, KLHL28, KLHL29, KLHL3, KLHL30, KLHL31, KLHL32, KLHL33, KLHL34, KLHL35, KLHL36, KLHL38, KLHL4, KLHL40, KLHL41, KLHL42, KLHL5, KLHL6, KLHL7, KLHL8, KLHL9, KMO, KMT2B, KMT2C, KMT2D, KMT2E, KMT5A, KMT5B, KMT5C, L2HGDH, LACRT, LAMTOR4, LAMTOR5, LARGE2, LARP1, LCAT, LCLAT1, LDHAL6A, LDHD, LEP, LGALS8, LHPP, LIPC, LIPE, LIPH, LIPI, LIPK, LIPM, LIPN, LIPT2, LIX1, LIX1L, LMO7, LNX1, LNX2, LONRF1, LONRF2, LONRF3, LPCAT1, LPCAT2, LPCAT3, LPCAT4, LPGAT1, LPIN1, LPIN2, LPIN3, LPO, LRR1, LRRC14, LRRC28, LRRC41, LRRC58, LRSAM1, LRTOMT, LTN1, LYG1, LYPLA1, LYPLA2, LYPLAL1, LYZL4, LZTR1, MAFK, MAGEB2, MAGED2, MAGEH1, MAGEL2, MAGT1, MALT1, MAN1A1, MAN1C1, MAN2C1, MANBA, MANEA, MANEAL, MAP1LC3B2, MAP1LC3C, MAP1S, MAPDA, MARCHF1, MARCHF10, MARCHF11, MARCHF2, MARCHF3, MARCHF4, MARCHF5, MARCHF6, MARCHF7, MARCHF8, MARCHF9, MARS2, MAT2B, MBOAT1, MBOAT2, MCEE, MDH1B, MECR, MED8, METTL2A, METTL6, MEX3A, MEX3B, MEX3C, MEX3D, MFN1, MFN2, MFSD1, MGAM2, MGAT3, MGAT4A, MGAT4C, MGAT4D, MGRN1, MIB1, MIB2, MICAL1, MICAL2, MICAL3, MID1, MID2, MIOX, MKRN1, MKRN2, MKRN3, MLLT10, MLLT6, MLPH, MLST8, MLYCD, MMADHC, MNAT1, MOCS1, MOCS2, MOCS3, MOGAT1, MOGAT2, MOGAT3, MOV10L1, MPI, MPND, MPST, MRI1, MRPL49, MSL2, MSMO1, MSRB1, MSRB2, MSRB3, MT3, MTA1, MTARC1, MTARC2, MTBP, MTCH1, MTCH2, MTCL2, MTDH, MTERF3, MTF2, MTHFD1L, MTHFD2L, MTHFS, MTHFSD, MTM1, MTMR1, MTMR14, MTMR2, MTMR3, MTMR4, MTMR6, MTMR8, MTMR9, MTREX, MUL1, MVD, MYCBP2, MYCN, MYLIP, MYNN, MYO5B, MYRIP, MYSM1, N4BP1, NAA10, NAA20, NAA30, NAA35, NAA40, NAA50, NAA60, NAA80, NACC1, NACC2, NADK, NADK2, NANP, NANS, NAPEPLD, NAPRT, NARF, NAT14, NAT8, NAT9, NBR1, NDN, NDST2, NDST3, NDST4, NDUFAF1, NDUFAF2, NDUFB11, NDUFC2-KCTD14, NEDD4, NEDD8, NEU3, NEU4, NEURL1, NEURL1B, NEURL2, NFX1, NFXL1, NHLRC1, NIPA1, NIT1, NIT2, NLE1, NME1-NME2, NME3, NME4, NME5, NME6, NME7, NMNAT2, NMRK1, NMRK2, NOSIP, NOX1, NOX3, NPC2, NPL, NPRL2, NPRL3, NRBF2, NRBP2, NRF1, NSD1, NSD2, NSFL1C, NSMCE1, NSMCE2, NSMCE3, NT5C, NT5C1A, NT5C1B, NT5C1B-RDH14, NT5C3A, NT5C3B, NT5DC1, NT5DC2, NT5DC3, NTAN1, NTAQ1, NTPCR, NUB1, NUDT1, NUDT11, NUDT12, NUDT13, NUDT14, NUDT15, NUDT16, NUDT16L1, NUDT17, NUDT18, NUDT19, NUDT2, NUDT21, NUDT22, NUDT3, NUDT4, NUDT5, NUDT6, NUDT7, NUDT8, NUP133, NUP160, NUP188, NUP214, NUP37, NUP43, NUP62, NUP88, NUPR1, OAS2, OAS3, OASL, OBI1, OCA2, OCRL, OGDHL, OLAH, OR10G7, OR10K2, OR10Q1, OR1E1, OR1G1, OR2A4, OR2T29, OR2T34, OR2V2, OR2Z1, OR3A1, OR4A15, OR4A16, OR4C15, OR4C6, OR4F15, OR4P4, OR4Q3, OR51B4, OR52A1, OR52D1, OR52E4, OR52E8, OR52H1, OR52K2, OR52N2, OR52N4, OR52N5, OR56A1, OR56B1, OR56B4, OR5AK2, OR5AS1, OR5M8, OR5P2, OR5P3, OR5T1, OR5T2, OR6B2, OR6K6, OR6S1, OR8D4, OR8H1, OR8H2, OR8H3, OR8K5, ORAI1, OSBPL7, OTUB1, OTUB2, OTUD1, OTUD3, OTUD4, OTUD5, OTUD6A, OTUD6B, OTUD7A, OTUD7B, OTULIN, OTULINL, OXA1L, OXSM, P4HA3, PABIR1, PACS2, PAF1, PAFAH1B2, PAFAH2, PAN2, PANK2, PANK3, PANK4, PAOX, PAPSS2, PARP11, PATZ1, PCBD2, PCGF1, PCGF2, PCGF3, PCGF5, PCGF6, PCK2, PCLO, PCNP, PCYOX1L, PCYT2, PDE12, PDE6D, PDHX, PDP1, PDP2, PDSS1, PDSS2, PDZRN3, PDZRN4, PEDS1, PEDS1-UBE2V1, PELI1, PELI2, PEMT, PEX10, PEX12, PEX2, PFKFB2, PFKL, PFKM, PFKP, PGAM1, PGAM4, PGK2, PGLS, PGLYRP2, PGM2, PGM2L1, PGM3, PGM5, PGP, PGS1, PHF1, PHF10, PHF12, PHF13, PHF14, PHF19, PHF2, PHF20, PHF20L1, PHF21A, PHF21B, PHF23, PHF24, PHF3, PHF7, PHIP, PHOSPHO2, PHPT1, PHRF1, PHYHD1, PHYKPL, PI4K2A, PI4K2B, PI4KA, PI4KB, PIAS1, PIAS2, PIAS3, PIAS4, PIGA, PIGB, PIGC, PIGH, PIGK, PIGL, PIGM, PIGP, PIGU, PIGV, PIGW, PIGX, PIGY, PIGZ, PIK3C2A, PIK3C2G, PIK3R4, PIK3R6, PIP4K2A, PIP4K2C, PIP5K1B, PIP5K1C, PIP5KL1, PJA1, PJA2, PLA1A, PLA2G12A, PLA2G12B, PLA2G15, PLA2G2C, PLA2G2F, PLA2G4B, PLA2G4C, PLA2G4D, PLA2G4E, PLA2G4F, PLA2G5, PLAA, PLAAT3, PLCB2, PLCB4, PLCD4, PLCH1, PLCH2, PLCL2, PLCXD1, PLCXD2, PLCXD3, PLCZ1, PLD6, PLEKHF1, PLEKHF2, PLEKHM1, PLK5, PML, PMM1, PMM2, PMVK, PNLIPRP1, PNLIPRP3, PNPLA1, PNPLA2, PNPLA3, PNPLA5, PNPLA7, PNPLA8, PNPT1, POC1B, POC1B-GALNT4, POFUT1, POLD2, POLD3, POLD4, POLDIP2, POLG, POLG2, POLR1B, POLR1C, POLR1D, POLR1E, POLR1F, POLR1H, POLR2A, POLR2B, POLR2C, POLR2D, POLR2E, POLR2F, POLR2G, POLR2H, POLR2I, POLR2J, POLR2J2, POLR2J3, POLR2K, POLR2L, POLR3A, POLR3B, POLR3C, POLR3D, POLR3F, POLR3G, POLR3GL, POLR3H, POLR3K, POMGNT1, POMGNT2, PPA1, PPA2, PPARGC1A, PPCS, PPIL2, PPIP5K1, PPIP5K2, PPME1, PPOX, PRDM2, PRDM6, PRDM7, PRDX1, PRDX3, PRDX4, PRIM1, PRIM2, PRKAG2, PRKAG3, PRKN, PRMT2, PRMT6, PRMT7, PRMT8, PRMT9, PRODH2, PRPF19, PRPS1, PRPS1L1, PRPS2, PRPSAP1, PRPSAP2, PRUNE1, PRXL2B, PSMA8, PSMB11, PSMC5, PSMD10, PSMD12, PSMD14, PSMD4, PSMD6, PSMD7, PSMD8, PTER, PTGDS, PTGES2, PTGR3, PTPN22, PWP1, PYCARD, PYGO1, PYGO2, PYROXD1, QRSL1, QTGAL, QTMAN, RAB1B, RAB3GAP1, RAB3GAP2, RAB40C, RABGEF1, RAD18, RAD23A, RAD23B, RAD54L, RAE1, RAG1, RANBP2, RAPSN, RARS1, RARS2, RASIP1, RBBP4, RBBP5, RBBP6, RBBP7, RBCK1, RBKS, RBSN, RBX1, RC3H1, RCBTB1, RCBTB2, RCHY1, RDH10, RDH16, REV3L, RFC5, RFFL, RFPL4B, RFWD3, RGN, RHBG, RHOBTB1, RHOBTB2, RHOBTB3, RIGI, RIMKLA, RIMKLB, RIMS1, RIMS2, RING1, RLIM, RMC1, RMND5A, RMND5B, RNF10, RNF103, RNF11, RNF111, RNF112, RNF113A, RNF114, RNF115, RNF121, RNF122, RNF123, RNF125, RNF126, RNF133, RNF135, RNF138, RNF139, RNF14, RNF141, RNF144A, RNF144B, RNF145, RNF146, RNF148, RNF151, RNF152, RNF157, RNF166, RNF168, RNF169, RNF17, RNF170, RNF180, RNF181, RNF182, RNF183, RNF185, RNF186, RNF187, RNF19A, RNF19B, RNF2, RNF20, RNF207, RNF208, RNF212, RNF212B, RNF213, RNF214, RNF215, RNF216, RNF217, RNF220, RNF222, RNF223, RNF224, RNF24, RNF25, RNF26, RNF31, RNF32, RNF34, RNF38, RNF39, RNF4, RNF40, RNF41, RNF44, RNF5, RNF6, RNF7, RNF8, RNFT2, RPE, RPEL1, RPH3A, RPH3AL, RPL5, RPP14, RRAGB, RRAGC, RRAGD, RSF1, RSPRY1, RUBCN, RUBCNL, RUFY1, RUFY2, RUFY4, RUVBL2, RWDD3, S100A8, S100A9, SAG, SARDH, SARS2, SASH1, SAT2, SATL1, SC5D, SCAF11, SCCPDH, SCFD1, SCO2, SCP2, SDHAF3, SDR16C5, SDR39U1, SDR42E1, SDR9C7, SEH1L, SENP1, SENP2, SENP3, SENP5, SENP6, SENP7, SENP8, SEPHS1, SEPHS2, SESN1, SESN2, SESN3, SETD1B, SETD2, SETDB1, SETDB2, SETMAR, SFXN1, SFXN2, SFXN3, SFXN4, SFXN5, SGSH, SH3GLB1, SH3RF1, SH3RF2, SH3RF3, SHARPIN, SHKBP1, SHPK, SHPRH, SIAE, SIAH1, SIAH2, SIAH3, SIRT4, SIRT6, SKIC8, SKP2, SLC10A7, SLC13A5, SLC16A10, SLC16A11, SLC16A13, SLC16A14, SLC16A9, SLC17A2, SLC17A3, SLC17A4, SLC18B1, SLC20A1, SLC23A3, SLC24A1, SLC25A1, SLC25A11, SLC25A14, SLC25A16, SLC25A17, SLC25A19, SLC25A21, SLC25A23, SLC25A24, SLC25A25, SLC25A26, SLC25A27, SLC25A28, SLC25A3, SLC25A30, SLC25A31, SLC25A32, SLC25A33, SLC25A34, SLC25A35, SLC25A36, SLC25A37, SLC25A38, SLC25A39, SLC25A40, SLC25A41, SLC25A42, SLC25A43, SLC25A44, SLC25A45, SLC25A46, SLC25A47, SLC25A48, SLC25A51, SLC25A53, SLC26A11, SLC26A7, SLC27A2, SLC27A3, SLC27A4, SLC27A5, SLC27A6, SLC30A10, SLC30A2, SLC30A3, SLC30A4, SLC30A5, SLC30A6, SLC30A7, SLC30A8, SLC30A9, SLC31A2, SLC33A2, SLC35A1, SLC35A2, SLC35A3, SLC35A4, SLC35B1, SLC35B2, SLC35B3, SLC35B4, SLC35C1, SLC35D1, SLC35D3, SLC35E1, SLC35E2B, SLC35E3, SLC35E4, SLC35F1, SLC35F2, SLC35F3, SLC35F5, SLC35G1, SLC35G2, SLC35H1, SLC38A10, SLC38A7, SLC39A1, SLC39A13, SLC39A3, SLC39A7, SLC45A1, SLC45A3, SLC48A1, SLC4A1AP, SLC4A3, SLC4A9, SLC67A2, SLC75A1, SLC7A13, SLC9A4, SLC9A5, SLC9A8, SLC9B1, SLC9B2, SLC9C1, SLN, SLX4, SMAD7, SMCR8, SMPD2, SMPDL3A, SMU1, SMURF1, SMYD1, SNRNP200, SNRNP40, SNRNP70, SNURF, SNX32, SOCS1, SOCS2, SOCS3, SOCS4, SOCS5, SOCS6, SOCS7, SP110, SPATA18, SPHK2, SPNS1, SPOPL, SPSB1, SPSB2, SPSB3, SPSB4, SQSTM1, SREBF1, SREBF2, SRM, SRXN1, ST20-MTHFS, ST3GAL2, ST3GAL3, ST6GAL1, ST6GAL2, ST6GALNAC1, ST6GALNAC2, ST6GALNAC5, ST6GALNAC6, ST8SIA5, ST8SIA6, STAMBPL1, STAR, STARD4, STARD5, STARD6, STARD7, STARD8, STARD9, STING1, STUB1, STX17, STX1A, SUGT1, SULT1C3, SULT6B1, SUMO2, SUMO3, SUPT20H, SUPT5H, SUV39H1, SUV39H2, SVIP, SVOP, SYNJ1, SYNJ2, SYNPO2, SYTL1, SYTL2, SYTL3, SYTL4, SYTL5, SYVN1, TAB3, TAF1D, TAF3, TALDO1, TAP1, TAP2, TATDN1, TAX1BP1, TBC1D1, TBC1D12, TBC1D14, TBC1D17, TBC1D25, TBC1D5, TBL1X, TBL1XR1, TCF19, TCN2, TDO2, TECPR2, TECR, TECRL, TEX264, TFEB, TGDS, THEM4, THEM5, THNSL2, THTPA, TICAM1, TIGAR, TKFC, TKT, TKTL1, TKTL2, TLE1, TLE2, TLE3, TMBIM6, TMEM129, TMEM208, TNFAIP1, TNFAIP3, TNIP1, TNIP2, TNIP3, TOLLIP, TOMM20, TOMM22, TOMM40, TOMM5, TOMM6, TOMM7, TOMM70, TOPORS, TP53INP1, TP53INP2, TPCN2, TPT1, TRAF2, TRAF3, TRAF4, TRAF5, TRAF6, TRAF7, TRAIP, TRAK2, TRAPPC8, TRIB1, TRIB2, TRIB3, TRIM10, TRIM11, TRIM15, TRIM17, TRIM2, TRIM21, TRIM22, TRIM23, TRIM25, TRIM26, TRIM27, TRIM3, TRIM31, TRIM32, TRIM33, TRIM34, TRIM35, TRIM36, TRIM37, TRIM38, TRIM39, TRIM40, TRIM41, TRIM42, TRIM43, TRIM45, TRIM46, TRIM47, TRIM5, TRIM50, TRIM52, TRIM54, TRIM55, TRIM56, TRIM58, TRIM59, TRIM6, TRIM60, TRIM61, TRIM62, TRIM63, TRIM65, TRIM66, TRIM67, TRIM68, TRIM69, TRIM7, TRIM71, TRIM72, TRIM8, TRIM9, TRIML1, TRIP12, TRIT1, TRPC1, TRPC4AP, TRPC7, TRPM1, TRPM5, TTC3, TULP4, TUSC3, TXN, TXN2, TXNRD3, UAP1L1, UBA5, UBA6, UBA7, UBAC1, UBAP1, UBAP2, UBD, UBE2A, UBE2B, UBE2C, UBE2D1, UBE2D3, UBE2E1, UBE2E2, UBE2E3, UBE2F, UBE2G1, UBE2G2, UBE2H, UBE2J1, UBE2J2, UBE2K, UBE2L5, UBE2L6, UBE2M, UBE2NL, UBE2O, UBE2Q1, UBE2Q2, UBE2QL1, UBE2R2, UBE2S, UBE2T, UBE2U, UBE2V2, UBE2W, UBE2Z, UBE3A, UBE3B, UBE3C, UBE3D, UBE4A, UBE4B, UBFD1, UBL5, UBL7, UBOX5, UBQLN1, UBQLN2, UBQLN4, UBR1, UBR2, UBR3, UBR5, UBR7, UBXN1, UBXN2A, UBXN2B, UBXN4, UBXN6, UBXN7, UBXN8, UCHL1, UCHL3, UCK1, UEVLD, UFC1, UFD1, UFM1, UFSP1, UFSP2, UGP2, UGT1A10, UGT1A5, UGT1A7, UGT2A1, UGT2A3, UGT2B10, UGT2B11, UGT2B15, UGT2B17, UGT2B28, UGT2B4, UGT2B7, UHRF1, UHRF2, UNK, UNKL, UPB1, UPRT, UQCRHL, URAD, URM1, UROC1, UROS, USP10, USP11, USP12, USP15, USP16, USP18, USP20, USP21, USP22, USP24, USP25, USP26, USP27X, USP28, USP29, USP3, USP31, USP33, USP34, USP35, USP36, USP37, USP38, USP39, USP4, USP40, USP42, USP43, USP44, USP45, USP46, USP48, USP49, USP5, USP50, USP51, USP53, USP54, USP8, USP9Y, USPL1, UVRAG, UXS1, VARS2, VCPIP1, VPS11, VPS13A, VPS13C, VPS13D, VPS41, VPS4A, VPS4B, VPS51, VPS8, WAC, WDFY1, WDFY2, WDFY3, WDR12, WDR24, WDR26, WDR41, WDR45, WDR45B, WDR5, WDR53, WDR59, WDR5B, WDR6, WDR76, WDR81, WDR82, WDSUB1, WDTC1, WSB1, WSB2, WWOX, WWP2, XBP1, XPA, XYLB, XYLT1, XYLT2, YOD1, ZBTB1, ZBTB10, ZBTB11, ZBTB12, ZBTB14, ZBTB16, ZBTB17, ZBTB18, ZBTB2, ZBTB20, ZBTB21, ZBTB22, ZBTB24, ZBTB25, ZBTB26, ZBTB3, ZBTB32, ZBTB33, ZBTB34, ZBTB35, ZBTB37, ZBTB38, ZBTB39, ZBTB4, ZBTB40, ZBTB41, ZBTB42, ZBTB43, ZBTB44, ZBTB45, ZBTB46, ZBTB47, ZBTB48, ZBTB49, ZBTB5, ZBTB6, ZBTB7A, ZBTB7B, ZBTB7C, ZBTB8A, ZBTB8B, ZBTB9, ZC3H12A, ZC3HC1, ZFAND2A, ZFAND3, ZFAND5, ZFAND6, ZFPL1, ZFTRAF1, ZFYVE1, ZFYVE16, ZFYVE21, ZFYVE26, ZFYVE28, ZFYVE9, ZKSCAN3, ZMIZ1, ZMIZ2, ZMYND11, ZMYND8, ZNF341, ZNF451, ZNF598, ZNRF1, ZNRF2, ZNRF3, ZRANB1, ZSWIM2, ZSWIM5, ZSWIM6, ZSWIM8, ZUP1, ZYG11A, ZYG11B
